Paper: PMC2811022
Source: Rummagene, which extracts columns of genes from supplementary tables. Genes are given as human symbols even where the study used another organism, and not in the table's order.

Column: gkp954_nar-01379-a-2009-File005.xls-SupplTabS5_vk-Unnamed_2
Caption: [Supplementary Data]
Genes (112): ACADSB, AFF4, AGFG1, AGFG2, AMPH, ANO8, AP3M1, ARMCX3, ATP5MC3, BNC2, BPNT2, CALM1, CBL, CBX6, CCND1, CDON, CLCN4, CPEB1, CPEB2, CPLX2, CREBZF, CSNK1G1, CTNND1, DGKG, DICER1, DNAJC27, DUSP19, DYRK1A, EFNB2, EPN2, ERP44, FAM133B, FAM135B, FBN1, FBXO41, FOXJ3, FSCN1, FUT9, FZD1, GABRB3, GIT1, GJA3, HDLBP, HIC2, HNRNPA3, HNRNPD, HOXC5, IGF1, KIAA1549L, KPNA6, LIF, LIN7C, LOXL2, MAML1, MAP3K20, MINDY2, MSL2, MTCL2, NCAM1, NEXMIF, NRARP, NUFIP2, OBI1, PCMT1, PDCD10, PGK1, PHF21A, POMT2, PPM1F, PPP4R3A, PRDM8, PTCH1, PTPRN2, QTMAN, RANBP3, RCOR1, RGMB, RHNO1, RNF145, RPP14, RTL6, SCAMP1, SEMA6A, SENP1, SERP1, SERPINE1, SH3RF1, SIAH2, SLC39A10, SLC6A1, SLC8A3, SMAD2, SRSF1, SRSF11, SSX2IP, TAOK1, TENT4B, THRB, TIMP2, TMEM127, TNC, TSN, UBQLN1, UXS1, WWC3, XYLT1, ZBTB34, ZC3H6, ZFHX3, ZFHX4, ZNF449, ZNF831

Column: gkp954_nar-01379-a-2009-File005.xls-SupplTabS5_vk-Unnamed_15
Caption: [Supplementary Data]
Genes (33): AJAP1, AMMECR1, AMMECR1L, BCL11A, BDNF, BNC2, CDK6, CTDSP2, FUBP3, FZD5, GAP43, GLYR1, LIN54, LRRC8A, MAPRE3, MSI1, NDST1, OXSR1, PLCD1, RCC2, RNF139, SATB1, SLC12A5, SLC16A2, SMARCD1, SOX4, TJP1, TMOD2, WIZ, WSB1, ZCCHC14, ZCCHC24, ZNF362

Column: gkp954_nar-01379-a-2009-File005.xls-SupplTabS6_vk-Unnamed_1
Caption: [Supplementary Data]
Genes (38): ACADSB, AFF4, AGFG1, BCLAF1, BPNT2, CBL, CDON, CPEB1, CSNK1G1, CTNND1, DYRK1A, EFNB2, FBN1, FOXJ3, HDLBP, HIC2, IGF1, KPNA6, MAP3K20, MSL2, MTCL2, PCMT1, POMT2, PPP4R3A, PTCH1, QTMAN, RANBP3, RCOR1, SCAMP1, SERPINE1, SMAD2, SRSF11, SSX2IP, TAOK1, TIMP2, TSN, WWC3, ZNF148

Column: gkp954_nar-01379-a-2009-File005.xls-SupplTabS6_vk-Unnamed_4
Caption: [Supplementary Data]
Genes (25): AFF4, AGFG1, BPNT2, CBL, CPEB1, CSNK1G1, CTNND1, FSCN1, GIT1, HDLBP, HIC2, KPNA6, MSL2, PHF21A, POMT2, PTCH1, RANBP3, RCOR1, RPP14, SMAD2, SRSF11, SSX2IP, TIMP2, TSN, ZNF423

Column: gkp954_nar-01379-a-2009-File005.xls-SupplTabS6_vk-Unnamed_11
Caption: [Supplementary Data]
Genes (48): ACADSB, AFF4, AGFG1, BCLAF1, BPNT2, CBL, CDK6, CDON, CPEB1, CSNK1G1, CTNND1, DYRK1A, EFNB2, FBN1, FOXJ3, FUBP3, GLYR1, HDLBP, HIC2, IGF1, KPNA6, MAP3K20, MAPRE3, MSL2, MTCL2, PCMT1, PLCD1, POMT2, PPP4R3A, PTCH1, QTMAN, RANBP3, RCOR1, RNF139, SCAMP1, SERPINE1, SMAD2, SOX4, SRSF11, SSX2IP, TAOK1, TIMP2, TJP1, TSN, WIZ, WWC3, ZCCHC14, ZNF148

Column: gkp954_nar-01379-a-2009-File005.xls-SupplTabS6_vk-Unnamed_16
Caption: [Supplementary Data]
Genes (33): AFF4, AGFG1, BPNT2, CBL, CPEB1, CSNK1G1, CTDSP2, CTNND1, FSCN1, GIT1, GLYR1, HDLBP, HIC2, KPNA6, MAPRE3, MSL2, PHF21A, PLCD1, POMT2, PTCH1, RANBP3, RCOR1, RNF139, RPP14, SMAD2, SMARCD1, SRSF11, SSX2IP, TIMP2, TSN, WIZ, ZCCHC14, ZNF423

Column: gkp954_nar-01379-a-2009-File004.xls-SAT-_miRNA-Unnamed_3
Caption: [Supplementary Data]
Genes (125): ACADVL, ANK1, ANK2, ARHGEF11, ASH1L, ATAD2, ATF2, ATG4D, ATP5MK, BCL2L14, BIRC6, C3orf52, CCPG1, CDC20B, CDC73, CEMIP, CHLSN, CHRM2, CNTNAP2, COL3A1, COPZ1, CPE, CPSF1, CTDSP1, CTDSP2, DALRD3, DCAF6, DDIT3, DENND1A, DGCR8, DNM1, DNM3, EEFSEC, EGFL7, EIF4A2, EVL, FADS1, FGF13, FOCAD, FOXP1, FSTL1, FSTL4, FUT8, GPC1, GULP1, HS3ST3A1, HUWE1, IGF2, JMJD1C, KIAA0930, KIAA1217, KIF18A, LARP7, LIN7A, LMTK1, LPP, MAP2K4, MCM7, MED13L, MEST, MGAT4B, MIB1, MRE11, MYH7B, MYO5C, NDUFAF3, NEIL1, NELFA, NELFE, NFAT5, NFYC, NR2F2, NR6A1, NVL, PANK2, PCDH15, PHEX, PKD1, PLCXD3, PLEC, PPARGC1B, PPFIA1, PPP3CA, PRKCA, PRKG1, PTK2, PTMA, R3HDM1, RAB3GAP2, REXO1, RIPOR3, RNF130, RPS6KA2, SCD5, SCRIB, SEMA4G, SERF2, SH3TC2, SLC25A13, SLIT3, SMC4, SND1, SOX5, SREBF2, SRSF2, SSH1, ST8SIA4, STRN3, SUPT3H, SVIL, SYNE2, SYT1, TECR, TLN2, TMEM245, TMEM42, TNIK, TRPM1, TRPM3, UBAC2, UCKL1, UGT8, VPS13B, WDR44, WWP2

Column: gkp954_nar-01379-a-2009-File004.xls-SAT-_miRNA-Unnamed_7
Caption: [Supplementary Data]
Genes (74): ACADVL, ADCK5, ANK1, ANK2, AP4M1, AP4S1, ATG4D, BAIAP2, BCL2L14, BIRC6, C3orf52, CDC73, CEMIP, CHRM2, CNTNAP2, COL3A1, COPZ1, CPE, CTDSP1, DCAF6, DGCR8, DNM1, DNM3, EEFSEC, EGFL7, EIF4A2, EVL, FOCAD, FUT8, GPC1, GPER1, GPR146, GULP1, LARP7, LPP, MAP2K4, MEST, MIB1, MYH7B, NDUFAF3, NEIL1, NFAT5, NFYC, NR2F2, PANK2, PHEX, PIGB, PPARGC1B, PPFIA1, PRKCA, PRKG1, PTMA, R3HDM1, RUNX2, SEMA4G, SERF2, SKIC2, SMC4, SND1, SQSTM1, SREBF2, SYNE2, SYT1, TAF5, TECR, TLN2, TMEM42, TSC2, UBAC2, UGT8, VPS13B, WDR44, WDR6, WWP2

Column: gkp954_nar-01379-a-2009-File004.xls-SAT-_miRNA-Unnamed_9
Caption: [Supplementary Data]
Genes (76): ANK1, ARHGEF11, ASH1L, ATAD2, ATF2, ATP5MK, B3GALT2, CCPG1, CIZ1, COPG2, CPSF1, CSTF2T, CTDSP2, DALRD3, DDIT3, DENND1A, FADS1, FGF13, FOXP1, FSTL1, FSTL4, GPR18, GPR183, HACD4, HS3ST3A1, HUWE1, IGF2, JMJD1C, KIAA0930, KIF18A, LIN7A, LMTK1, LRP6, LRRC4, MCM7, MED13L, MESD, MGAT4B, MRE11, MRPL43, MYO5C, NELFA, NELFE, NR6A1, NVL, PCDH15, PKD1, PLCXD3, PLEC, PPP3CA, PTK2, RAB3GAP2, REXO1, RIPOR3, RNF130, RPS6KA2, SCD5, SCRIB, SERINC4, SH3TC2, SLC25A13, SLIT3, SRSF2, SSH1, ST8SIA4, STRN3, SUPT3H, SVIL, TMEM245, TNIK, TRIM59, TRMT2A, TRPC4AP, TRPM1, TRPM3, UCKL1
